Paper: PMC10082046
Source: Rummagene, which extracts columns of genes from supplementary tables. Genes are given as human symbols even where the study used another organism, and not in the table's order.

Column: 41467_2023_37049_MOESM14_ESM.xlsx-human_ASPS_samples-Unnamed_1
Caption: samples comparing with other types of sarcoma (Fig. 4e, Supplementary Fig. 4i, Supplementary Data **11**)  Supplementary Data 11
Genes (42): STX11, ATP1A1, PCYT1A, EXTL2, NCAPD2, CCBE1, ADAT2, PIGQ, CDC14A, MAMDC2, TTLL12, URB1, RTCA, PABPC1, SYT9, MRPL51, VWF, SLC22A15, KRT80, SEC11C, KDELR3, TNK2, SASS6, PDGFB, AIG1, PHACTR2, PLEKHM1, LRRC39, TRPM1, ACVR1B, ATP13A3, FUCA2, SYTL2, FLNB, RRAGD, GAS2L3, TFRC, SYNGR1, RAB27A, SHC2, PLAGL1, OPA1

Column: 41467_2023_37049_MOESM7_ESM.xlsx-Sheet1-Supplementary_Data_4_Genes_upregulated_in_ASPS-KY_cells_by_ASPSCR1-TFE3_knockdown
Caption: cells were transplanted into nude mice (Fig. 1e). Histological examination of early tumorigenic lesions **4**  Supplementary Data 4
Genes (1998): MAP7D1, SOX11, METAP1, RBM15, RHNO1, CENPU, SLC30A1, BACE1, LMNA, GPATCH2L, TASOR, TNPO1, CCDC186, CASP3, COL1A2, ARL5B, ATP6V1A, ZBED1, OBSL1, XPO4, KMT5A, TNNT1, AHNAK, EBF1, ADAM23, THRAP3, RGS16, TMEM65, LIMA1, ZBTB33, MECOM, PABPC4L, TGFB1I1, SH3D19, EML1, ZNF727, FUT8, SMARCAD1, UBN2, SLC66A3, TEAD4, TCAF1, SHOC2, RAPGEF2, ALDH7A1, DOCK6, BRWD1, GNB5, ACADSB, DBN1, RREB1, ANAPC10, RAI14, ZHX2, PIMREG, KLHDC3, TRIM62, ARHGAP5, TMCC1, C10orf88, UBLCP1, TMEM140, FAM13C, IGIP, FOXO1, KIF15, FIRRM, TADA2A, PPP2R5E, SRD5A1, SPATS2, PAPSS1, SMC6, SH3BGRL, ZFP36L2, PAFAH1B1, ZFHX3, IFFO1, SLC16A10, USP3, FAM114A2, PLXNB2, SLC35A3, ABL2, RNF44, ATF1, ORMDL3, NIPBL, MAP3K7CL, HECTD2, CTSS, AGO2, FYN, IRS1, GLCCI1, MAP4K4, GPR180, LZTS1, SPTY2D1, CHAMP1, PKDCC, MYO1B, KAT2B, LSM14A, ETS1, ANTXR1, PARP9, JARID2, PIK3R2, KLHL5, PPP4R2, GEN1, NID2, SPRED1, TBCD, TRAPPC2, NFKBIZ, CACYBP, AGPS, SDC3, CFL2, CSNK1G1, PDLIM4, TBC1D9, CTDSPL, RGS2, TLE4, TBPL1, GEMIN5, BRD2, CLIC4, RNASEL, FOXN3, ZNF43, HIPK3, RRAS2, TTC39C, MED28, PXYLP1, CKAP2, MTMR9, TMTC1, SMARCA4, TNFSF4, HSPB1, C1orf198, H1-2, CDC27, PSD3, SELENON, VCX2, PCM1, SLN, SLC7A8, MEX3D, STX1A, KLHL4, MAP2K6, YY1, BAZ1A, MTF1, CYSRT1, BFSP1, PPIG, DYNC1LI1, NCOA2, RELCH, ARHGEF3, TBC1D19, ASTN2, REV3L, WBP1L, PRKACB, GCA, CREBBP, FOXP2, DZIP1, GSTCD, SBF2, DIAPH3, CHD9, MAP4, PTOV1, TBX15, COTL1, LAMP2, AASDHPPT, CLASP2, FRY, DNAJB4, TCAIM, TLR5, MIS18BP1, ACSM5, NUAK1, NCAPD2, CREBRF, CDCA3, CASC3, ANGPT1, PM20D2, AMPD2, FOXP4, NUP58, GAS1, SP1, PKIG, CNOT9, CSRP2, MEF2C, KLF3, IER5L, ADAM19, TMEM237, KNL1, MRPL30, TDP1, TCF12, AP1G1, ARHGEF2, YIPF6, BNC2, SYNCRIP, ZNF100, SPCS3, WDR26, RICTOR, ASB5, LFNG, SERPINB1, TLR3, SCN5A, RP2, CDKN1A, MLIP, DDX46, KPNA6, PRKX, ZNF521, ZNF462, PHF3, SUCNR1, ATAD2, SLC2A4RG, FBXO3, PRPS1, GEMIN8, HP1BP3, SLC22A4, IFNAR1, TDO2, MED21, BAZ2B, DHTKD1, KY, ATG14, PPP6C, KLHL36, ERC1, RBPJ, GUCY1A2, GRAMD2B, PARP14, PHF11, INTS12, EXOSC6, IER5, ZNF711, SESTD1, PBX1, GSPT1, RAB11FIP2, PTK2, TMEM131L, H2BC21, PRKD3, ZNF254, FITM1, MYH9, UBTD2, ZNF608, KLHL23, OXR1, TRIM24, RRAS, CAMK2G, SNTB2, C8orf88, MAP4K5, BID, ZMYM4, ARGLU1, RFXANK, CASP2, TRAF3, SYNRG, HSD17B11, PARP12, MOV10, ATMIN, RWDD4, LMNB1, CMTM8, IFI35, SOX4, COL3A1, SMARCD3, APPBP2, TP53INP1, LZIC, RASA1, PITPNB, HOMER3, UACA, EPB41L4A, LOC728392, PHF21A, EPHA2, PMAIP1, DENND1B, OTUD4, AUTS2, SP4, TASP1, PLAGL2, CEP112, NUDCD1, EIF2AK1, HECA, YES1, VAMP5, MAMDC2, DCUN1D4, WDR5B, C1QTNF2, TCF7L2, ATP8B2, CTDSPL2, PTPN12, PAPPA, COL15A1, GSPT2, TNFRSF11B, UBA7, RAP2B, TFDP2, UEVLD, METTL13, CEP76, ZNF721, RPP40, RIOK2, ZNF107, TBC1D32, CDKN2C, TTLL7, BKGD, LLGL1, SLC2A12, HNRNPDL, NAP1L1, NCAM1, SGCB, SLC44A1, SOX9, ATXN3, ATF7IP, SIM1, AP2A2, LATS1, XIAP, PTGER4, CNOT6L, CDK5R1, ZNF280C, METAP2, PCDHGC3, BRD3, FAM3C, GAB1, PEX7, NOG, PCYOX1L, ITGB8, RHOB, EOGT, ENC1, KIF3A, GOPC, FZD5, MAVS, HMBOX1, CMPK2, TMEM98, NSD3, SSX2IP, IQSEC1, BRIP1, NEURL1B, SUB1, STAG2, TAF5, PDCD4, DENND4A, PTGR3, AVEN, LMO7, INPP5A, ANTXR2, FBLN1, ARHGAP19, PSIP1, MKI67, YWHAZ, PPP3CB, OR7A5, ZBTB44, USP37, FLNC, PHF13, YPEL5, BRD10, ZFTA, SPIN1, ZMYM2, NEDD4, PITPNA, CSH2, BIRC5, MYCBP2, NNMT, PHC3, QRICH1, IGDCC4, PRR11, EXOC5, C14orf132, TMSB15A, SLC14A1, ZCCHC14, LGALS9, CCSAP, ATL3, ENY2, PSAT1, DLG5, MARCKS, EML4, APH1B, ZNF708, ARHGAP35, IPO5, CCDC34, IFITM3, GMPS, ZNF217, RDX, FAM184A, ASIC1, CCDC32, FOLR1, CARD16, MEF2D, OLFML2B, HNRNPA0, SMARCA2, TRAPPC14, CAPRIN1, LAMC1, DENND6A, CCNB2, GTF2B, CIZ1, MAGEE1, KMT5B, ULK2, PGM3, CTCF, UBE2C, GID8, UBXN7, CPA4, KLHL13, CAMSAP2, AQR, PIAS3, BRWD3, TSC2, DCN, MICAL2, TMOD2, CCNB1, IREB2, EP400, MYOF, FHL1, MACROD2, EIF2B2, PSMD7, CACUL1, PWWP2A, GID4, ZNF445, TMEM178A, MAPK8, SPATA13, RPS6KA3, PPM1K, SH3KBP1, PODXL, IFIT3, FBXL17, CHD8, PSME2, DCLRE1B, IDE, ANP32E, THUMPD1, H2BC9, PIK3R3, HNRNPR, UBE2G1, ADAMTS6, SDE2, DCAF6, COL5A2, DCLK1, SSPN, AKAP13, RUFY2, POPDC1, RAB22A, SRP54, CCDC102B, PPARA, SAMHD1, METTL6, PLEKHA8, RAB15, CUL4B, CDK15, RPS6KA5, JAK1, PURB, ZNF506, LMBR1L, HEYL, HBP1, NAP1L3, KMT2D, FNDC3B, BEAN1, DIP2B, CSTF2T, FAM13B, CTDSP1, ARHGAP15, RLIM, SNX4, SUSD6, VASH2, TBC1D5, MTMR12, NEXN, RIMS3, OTUD1, C11orf58, ARID2, POLR2A, GPALPP1, EVI2A, PALLD, HOXA10, STAG1, PID1, SOS1, GGA2, CIP2A, LRCH1, S100PBP, ATM, CIRBP, CDC23, HEXIM1, NEMP1, RSF1, CCNI, MYF5, MYOZ2, PRXL2A, CDH15, PPP2R2B, PIK3CA, ANXA5, FOXN2, STRADB, STIL, MAST4, BORA, JUP, CHD4, GPM6B, CSNK2A1, EVI5, ZYG11B, SH3PXD2A, SF1, GTF2H1, MIDEAS, MGARP, RALBP1, PAK1, QKI, RTF1, HOXC6, MSTN, SRPK2, MPPE1, WDHD1, PRMT2, BMP1, ARHGAP28, CSNK1G3, ADD1, XRN1, ZNF326, ZNF143, CDK13, DCAF10, TULP3, ARMC1, ADAMTS5, PER2, APOL3, SYNE2, SETX, THOC2, MTF2, DHX58, RNF24, CBX5, PRKD1, NRBP1, TNFAIP6, CCDC89, SNX18, ACTN1, F2RL2, TGFBR1, FOSL2, CAP2, MYO5A, ARIH1, ZNF680, IRF2, ACTR3, KIF20A, BBS7, SRR, CDC42EP3, ZBTB11, DBT, SUOX, ITPRIPL2, CPT1A, COL14A1, ALDH6A1, MED24, SMYD1, FJX1, RCC2, SCG2, ZC3H4, NPAS3, TMSB4X, YTHDC1, SGCD, ZNF81, NUP160, IFIT5, C1orf21, RBM5, CILK1, PSMG2, ZNF101, RLIG1, NAA50, RTKN, ANXA1, AHDC1, XPC, ACBD5, HERC5, NT5C2, MIB1, HEG1, PBXIP1, RTL3, MLXIP, NPEPPS, EEA1, PHF23, GATM, TMPO, MAP3K7, RPS15A, PHLPP2, FMO3, TNFSF10, ZNF268, ZNF282, STYX, HIRIP3, GIMAP2, COL5A3, ETV6, MCAM, TRIM23, TSHZ3, ARMCX5, PAX3, DEPDC1, STAU1, UBFD1, FYCO1, BAHD1, ZEB2, ANAPC13, PDS5B, SYNPO2L, IFITM2, MEGF10, SLC27A1, ITGA4, PGBD5, MACROH2A1, HIF1AN, CCDC141, ZNRF1, ADAM12, UBE2H, NBR1, ZIC1, TGFA, HNRNPU, MCM9, STK38, WWTR1, HNRNPLL, TRIQK, METTL14, KBTBD7, PBDC1, LPAR2, ZNF184, ABI2, SPRY2, UGT3A1, MYLIP, FERMT2, APPL1, PDZRN3, ZNF765, TNIK, DDX18, ALDH9A1, MAGOHB, PSMB10, SDAD1, ARMC8, TTC17, GXYLT2, USP47, GBP1, H2AZ2, THBS1, IGF2BP3, MAPRE2, DNMT3A, PPP2R5D, TP53BP1, G3BP2, RARA, CDC42BPA, HNRNPUL2, HMGN1, BPTF, MAPK1IP1L, RAB40B, RBMS3, TRIM2, DDX6, SMC2, FERRY3, STMP1, CTPS2, SOWAHC, NLK, ASH2L, MTMR2, POLR1D, PDE4D, GOLT1B, NASP, GALNT15, STARD13, FN1, PRR5L, UFC1, DESI2, GNG2, SP3, PPP2R5C, UBR5, DIXDC1, NUP62CL, IPO8, KDM3B, ZNF91, ADA, SIGLEC15, DOCK9, STX12, KPNA4, MBOAT2, DLG1, CEP68, WIPI2, CNIH3, JMY, NFIB, SEMA4C, RSBN1L, MLH1, RPL22, UBE2A, MTCL2, AXL, ALG13, YPEL3, OLFML3, OSBPL6, NHERF1, NCKAP5, TUFT1, QSER1, OASL, TANC2, LSM11, DDX60, ATXN1, TRIM38, LRRC17, MIA3, NUSAP1, NFATC3, TJP2, RHOBTB1, BLCAP, HAPSTR1, RCSD1, GBP2, NEB, H2BC5, NRIP1, ECT2, TMEFF2, ASMTL, KLHL28, ARRDC4, NUCKS1, GTF2E1, TIMELESS, ZBTB20, EPC2, BAZ2A, ESR1, ZBTB4, VAPB, FHIP2A, HSD17B8, FBXL13, CREB5, SYNE1, PBRM1, USP31, DYSF, SUPT20H, PAPOLG, NQO1, FXYD6, DTL, CPPED1, SMARCA5, H2AX, USP33, MLLT6, SKP2, UBALD2, PLAA, TBCEL, CALCOCO2, DOCK10, VTI1B, MTAP, CARHSP1, SLC44A2, STK36, AKAP9, PNRC2, TRIM9, S100A13, FSD1L, EIF3H, AFAP1L2, KIAA1143, EIF1AX, PUM1, ZNF654, ERBIN, PLCD4, PPM1F, WDR41, CUL3, CEMIP2, RBFOX2, PTCH1, GNPNAT1, SNX21, SLK, C6orf62, DOCK1, ZNF148, RIGI, MYO10, CBX2, ARID4A, ANKIB1, RNF38, ADGRF5, PMF1, RPS27L, CCDC80, MOB1B, C2orf42, MAMLD1, PRUNE2, SEMA7A, GDF15, TPM1, GPR161, NIPSNAP3B, CEP44, SMPX, HDAC5, CRTC3, CTDSP2, ADAR, PPP1CC, HNRNPC, SRSF7, CDKN1B, CCDC71L, KAT6A, USP24, NELFA, TBCB, PLSCR4, GAN, INSYN2A, GXYLT1, VPS4B, CUL2, BBIP1, CCNE2, CLSTN2, BBX, TUBA1A, ZNF704, GLIPR2, SIX5, CGGBP1, IFIT2, ZHX1, ARID1A, TPX2, NMRK1, LURAP1L, PHLDA3, DUSP6, PIK3R1, CCL5, WASHC2C, KIF13A, IFI44L, RTN2, DDX5, ARHGAP32, CFH, CBFB, VCP, TRIM8, NPHP3, BIRC6, JPT1, CAVIN2, GNAQ, RO60, ANKRD28, JUN, FGFR4, FAM114A1, CHD2, SETD7, PPP3CA, NAPEPLD, CORO6, COLEC12, FECH, ST13, NCK2, TPPP3, ZFHX4, CDAN1, TEAD1, NEK7, TOP2B, MED13L, NUB1, UBR1, ZNF260, FBXO11, COL16A1, NF1, HERC4, PDE10A, WDR48, NMI, PCGF2, USP1, NTN4, STRN, ALG9, CTHRC1, SHC1, PDK4, CELSR3, MEX3B, MMP14, CRIP2, COL5A1, ERCC6L2, TENM2, GSN, WASF1, NAAA, TRAPPC6B, PDE4B, NT5DC2, LCORL, SCN3A, FAM133A, FUT4, EBF3, AP2B1, JAZF1, GAREM1, GLUL, CLCN5, ELF2, SLFN12, EPB41L3, GAPVD1, FRMD6, VGLL3, NCAPG, SELENOP, LONRF1, SF3A1, GLIS3, ROBO1, PLXND1, RSPRY1, RNF20, C18orf54, TP53, SYNPO2, CHD1, HIPK1, RBFOX1, STON2, TRIM33, PEX11B, CHRNA3, CDC25B, CNRIP1, RLF, MASTL, HNMT, DCUN1D1, AVL9, PCLO, CEP57, TCF4, MIS18A, GSE1, SENP7, TNKS, ENAH, SMC1A, FZD2, DCTN4, KIRREL1, ZNF706, RUBCNL, PALS1, TTK, MX2, ZNF280B, ETNK1, ZNF652, MGME1, ACSS3, TGIF1, CDK6, STX6, IL17RD, RCOR3, TECPR2, KIAA1217, TNS1, SEC24A, ZMYND8, IFIH1, PTPN21, UBE3A, FRMD5, BCOR, PPP1R10, SMC4, IPO9, CD82, GFPT1, CSHL1, SPIN4, BRAF, NREP, PCBP4, KLF2, RAD23B, BTBD8, TAB2, MBNL3, EYA1, DAG1, B3GNT5, AEN, NFIA, STK17B, H1-10, FNDC5, IRF2BP2, TNC, GLDN, CHRNA1, SRBD1, MEAF6, TMEM200A, LRRN4CL, KLHL2, SMCHD1, NOL9, TTN, PHF14, SH3GLB1, MFAP4, STMN1, CEP19, FDFT1, GBP3, TET2, UBE2D3, ARRDC3, KIF2A, AGO3, SSU72, H3-3A, FILIP1L, XRCC5, CCNDBP1, VKORC1L1, FOXO3, STXBP5, OAS1, PPP2CA, CDON, R3HDM2, TAF9B, BTN3A3, MTMR6, PALMD, TSHZ1, ACVR1C, HDGF, SKIL, PSTK, CLIC6, PDE5A, SLAIN2, SPARC, CXXC5, AGRN, ARHGEF18, HYCC2, ZEB1, CHD7, ZNF644, CCDC50, NEDD4L, FMR1, GNAI2, HSPB3, WEE1, ADCY9, TOP2A, HPF1, TJP1, MYO6, CCND2, IFITM1, OSBPL3, TMCC3, DUSP4, CCNY, PBX2, EP300, ZNF703, SERTAD4, TBX3, LGR4, MTERF2, ELOA, COL4A1, ATG10, FAM120C, CSTF3, KCNQ4, GLE1, PKIA, PRRG4, DCAF1, LAMA5, RASSF8, SYNC, MED14, KLF6, AR, CIRSR, DOCK5, AFF4, ZXDB, BARD1, SESN1, WFDC1, ARHGDIB, TRIM55, PRR14L, CASTOR1, ING3, DDB2, MXRA5, FOXM1, GMEB1, UBAP2, FLOT2, SLC4A7, TMEM255A, CREB1, SMAD2, COL4A4, CDC73, CEP78, ZBTB10, RNF217, HIP1, LPAR6, SERBP1, PTBP3, ARFGEF1, IFNAR2, LANCL2, IL1RAP, RAD51AP1, OPTN, SIDT2, ZCCHC7, WIPF1, VEZT, ASB9, MBOAT1, CAND1, PAGR1, HEATR5B, KLHL8, PRKCI, IRF1, GPSM2, STAM2, ZFX, MYO5B, SLC26A4, CAMK2D, ZBTB38, ALPK2, ZNF627, C2CD2, WNK1, DOK1, DCP1B, KPNA3, FANCD2, CCDC88A, RAC2, CREBL2, MAP3K1, DYRK2, CYB5R2, PLXNC1, IER3IP1, KIF23, MORF4L1, CNOT7, TIPRL, SVBP, IP6K2, TDRD7, TCEAL8, WDFY3, MAPK1, EML6, ZC3H6, ACLY, TNFRSF19, KPNB1, CDC42SE2, RIN2, RBP1, SREK1IP1, YLPM1, DDX52, RBMS2, PPM1D, H2AC6, FUS, LRIG1, IGFBP5, QTMAN, ZC3HAV1, CAMK2N1, PTEN, PHF19, PGM2L1, UBE2E3, FAM20A, ZMYND11, MKNK2, TXNIP, ABHD5, ZNF277, PPM1B, RFTN1, MAP2, MTMR3, TSC22D1, ARMCX1, HSPG2, SMARCC1, VCAM1, SIN3A, HEY1, U2SURP, ATOSA, AKT3, NR2F1, TCEAL7, KIF11, ABCA8, EAPP, SLU7, SPOPL, TNKS2, OGA, POGZ, SCAF11, CYTH2, SLC22A1, ADD3, PANX1, PPP1CA, ERCC5, KLHDC10, ZNF253, ZFP90, WASF3, RGMB, SMAD5, DDAH2, ZNF85, DTX3L, PPP1R14B, RC3H1, DCAF12, AHCTF1, ANXA6, GNAS, PTER, MED1, KHNYN, POM121C, PTPN14, JMJD1C, ZNF678, SLC30A9, SMARCE1, KDM6A, GALNT1, ROCK1, CAV1, GRB2, SMARCA1, REEP1, ATXN10, ANKRA2, KPNA1, DENND5B, BAX, ULK1, KDM5B, NR3C1, UHMK1, HIVEP2, NT5DC1, PNMA2, PPFIBP1, ZNF618, SUPT6H, FARP2, PAN3, TSPYL2, ATAD2B, INPP4B, KIF13B, RNF169, KPNA5, KATNAL1, RAPH1, EPHA7, TGFBR2, MRE11, GLS, BRCA2, NOTCH3, CCNG2, PROSER1, SELENBP1, MEF2A, PCDHB14, ZNRF3, CFAP97, KIF1B, RABGAP1L, MSN, SLC40A1, GMFB, ERRFI1, SLC38A4, VEZF1, NACC2, TET3, UBR3, WASF2, SACK1D, SOS2, PEG10, ECH1, CNOT6, TRMT1L, C2orf69, PAFAH1B2, ZBTB46, RAB2A, USP46, TES, APOBEC3G, FLVCR2, FRMD4B, BICRAL, SOBP, PSME1, ITGA7, WWP2, CXCL14, PLEKHA1, RBM4B, UBE2Q2, PIKFYVE, GTF3C4, USP18, ZFAND6, PNRC1, RAN, UBTF, PSRC1, MRTFB, KBTBD6, ATF6, GPATCH2, OSBPL8, BMAL1, MKRN1, TSPAN33, RNASEH2B, CASK, ARHGEF40, CECR2, ZFP36L1, CELF1, BRD3OS, BROX, MCL1, RIF1, SMIM14, TLN2, RBMXL1, TFCP2, DIO2, HMGB3, PDE1A, KCTD10, ATG2B, SHISA4, RCOR1, KLHL41, CES2, DENND11, DAPK1, USP11, WDFY2, CUX1, TUB, NISCH, H2BC12, BCLAF1, ETV5, CSH1, OAS2, SEC14L1, TRAF4, FBXL20, FCHO2, DCAF7, FHOD1, NLRC5, RHOC, CEP170, CYLD, RNF213, RASSF6, PRTG, KCTD20, SKA2, PLPP1, CDV3, ZNF776, RASA2, PSME4, RASA3, RFX5, DICER1, SBNO1, NOTCH2, RHOBTB3, GNG12, PIK3C3, NDP, NCAPD3, CDKN2A, AKR1C3, SHISA2, PLEKHM3, PPIA, RANBP2, CRYZL1, TNRC18, PABIR2, USP13, SCRN1, BMP2K, PLPBP, TXNDC9, IFI44, TIA1, FNDC3A, SAP30L, MRPL50, COL27A1, FNBP1, CPS1, ELL2, PPP1R18, KMT2C, OSER1, PI15, KDM4A, BBC3, AMPD3, MRAP2, CNN2, CTTNBP2NL, CROT, JAM2, SF3B1, CCNF, PHF6, BCL2L11, ZNF407, CDKN3, FLRT3, SIX4, DYNC2LI1, CIT, HDAC2, RGL2, AJUBA, RRM2B, SUPT16H, SLC9A9, ESYT3, MON2, MYLK, CENPO, DYNC1I2, MDM2, SAMD9, RAB23, DCP2, TUG1, SESN3, PLAT, ARPC5, KREMEN1, WDR1, CAV3, SSBP2, FBXW7, EPS15, XPOT, MIER3, SMARCC2, TTC39B, MAP4K3, SMAD1, SLF2, CASTOR2, CCDC92, PLEKHO1, BCHE, NRAS, EMP2, PRPF40A, NUP98, PSMA5, MAF, ASAP1, ATRX, ZBTB8A, THRB, PPP1R12A, NANOS1, SEMA3G, TBL1XR1, AREL1, HDLBP, TOM1L1, GTF2A1, EIF4EBP2, PLAAT4, SP110, P2RX7, VPS13B, POC5, MID1, PSPC1, TLCD1, NXPE3, BST2, RPL7L1, CCL2, KCTD12, RNF157, OCRL, SCYL2, RCBTB2, PTPRD, MPHOSPH9, CCNA2, IQGAP3, PGAP1, INPPL1, APOBEC3B, HS2ST1, COPG2, ART1, DPP8, PTPRJ, NES, KDM1A, MARK3, MTUS2, ZC3H14, GPX3, SENP6, SOCS5, STK26, G2E3, SIX1, CDK19, TP53I3, CDK17, RDH5, UHRF1, SLC8A1, SMIM15, TTC3, VTA1, APAF1, CSNK1D, ALDH2, HADH, DDIT4L, LPGAT1, LARP6, PPP1CB, ACVR1, CFHR2, MYL1, RPRD2, NFIC, PFN2, GNB4, LIMS1, VPS33A, VGLL2, PDLIM1, CD24, UBL3, LOXL1, TNRC6B, SYTL4, SAMD9L, ABCA1, ITGA1, PPM1A, SLC9A7, NCOA1, NEDD9, SPATS2L, RNF220, ZNF367, DENR, RB1CC1, CYRIB, H3-3B, TANC1, RUNX2, CAT, SRGAP2, ARHGAP23, PDLIM3, ZNF614, RAB21, SAMTOR, IPO7, STX17, FBN1, AMMECR1, RBM43, KIFC1, SH3PXD2B, ZXDA, BTG2, TMEM64, ACVR2B, HIPK2, HEATR1, GALNT7, CLOCK, CADM3, FOXO6, TBC1D4, PHLDA1, HDHD2, ANKRD52, TBL1X, ARID4B, LCOR, LPCAT2, TRIM22, CEP85L, RALGPS2, INTS6, INPP4A, FAM217B, DIS3, CSNK2A2, LZTFL1, PIAS1, ELK3, RAD21, HOOK3, CCDC169, BNIP2, CSGALNACT2, EPSTI1, FKBP7, MKLN1, GGPS1, TBC1D15, ARHGAP18, KCNH2, SACS, PJA2, RAB11FIP1, VPS36, SLC35D1, SERPINF1, MYO9A, KAT6B, CTSO, THBS2, MEST, YPEL2, KMT2A, FOXJ2, CCP110, MARF1, BGN, ADNP, HGSNAT, AIRIM, EEF1A1, MACIR, UBE2R2, DDHD1, ARL15, FAM117A, CAV2, ABI3BP, SYNJ1, RSAD2, AVPR1A, ZNFX1, DOP1A, EXOC4, MED25, NAV1, SEC31A, E2F3, C1orf53, SMURF1, ROCK2, LPP, ABL1, KLHDC8B, IFT88, STAU2, TNRC6C, PSMC2, KDM5A, ATP2B1, GLI3, CFAP20, PLCB1, RAP2C, MAP2K4, CNKSR3, LATS2, RPS6KB1, OTUD6B, PTPN4, TOP1, BRD7, PRRC2B, HELZ2, CDC37L1, CCDC117, SASS6, MIGA1, GCC2, EIF4E2, PRSS23, KMT2E, LIN7C, SRPK3, NUMA1, ADGRE2, GPBP1, PUM2, RC3H2, FXR1, SFMBT1, FAM161A, ZNF709, RERE, RCAN2, NEK2, TNRC6A, FILIP1, OGFRL1, CDYL, RFX7, ZNF267, BRMS1L, TNNT2, SSBP3, VAV3, SNX16, HTRA1, PPP2R1B, DDI2, SEC23B, KLF10, SEMA6B, DACT1, SMURF2, ZBTB41, ZSWIM6, CHN1, CHIC1, SNAI2, NFYA, MZT1, KLHL24, RBBP4, PHLDB2, KCTD3, MAGED2, ZNF281, ARHGAP26, LAPTM5, GSK3B, MAGI2, USF3, TNFRSF21, PHIP, ASF1A, VSTM4, TMSB15B, KIF14, PPP2R3A, MAP3K20, FAM110B, LLPH, ZNF362, POLR3GL, NELFCD, NUDT12, CKAP5, PRKAR2A, FIGN, FKTN, EFR3A, CUZD1, PHF2, MAP1B, GPR137C, HMGB1, CCND3, AK5, MXD4, RIPOR2, FAM24B, MAPK6, FAM111A, PBX3, CDC40, VIRMA, RAP1A, SHROOM3, FTO, UBE2Z, CNOT8, FBXO5, JADE1, PDGFRB, SPX, SECISBP2, SCAF8

Column: 41467_2023_37049_MOESM6_ESM.xlsx-Sheet1-Supplementary_Data_3_Genes_downregulated_in_ASPS-KY_cells_by_ASPSCR1-TFE3_knockdown
Caption: Supplementary Data 3
Genes (1397): CTNNB1, LMAN1, TP53INP2, UBE2Q1, DUSP1, CTTN, LACTB2, SPTLC2, KYNU, CFI, ITPRID2, TRAPPC10, GK3, ESF1, PCDH20, TMEM168, CAAP1, ALDH18A1, CIPC, DNER, CALML4, NDUFA6, SLC27A4, CBFA2T2, TRIM47, RIMBP2, SMYD3, ABCC2, TFRC, LONRF2, CLCNKB, ANKRD6, SEC61A2, MRPS5, HAGH, RDH10, KLK3, CLMP, GAS2L1, ADAMTS14, NDC1, TXNDC11, PSG9, PPP2R5B, DDR2, FBXL16, CCDC78, AGO4, MPC1, TACC2, ABHD2, OLFM1, SLC2A13, RAB7A, CTSK, GPD2, NDUFB7, MLKL, EPHB1, STS, ELMOD2, SLC25A27, LETMD1, SLC25A12, RAD9A, RAD1, PSG1, GCSAML, ATP6V1C1, LAMB1, MBNL2, CHD1L, TMEM14B, ZNF44, TRPC3, CSTA, ATP6V1D, MRPL35, ATP2B2, PNP, PSG3, TRNAU1AP, GOLGA8N, DPM3, TLCD5, SULF2, ZDHHC3, WSB1, TPST1, IL6R, PLIN2, APOOL, PIK3C2A, NRN1, CCDC93, TRIM15, MAFK, OSBPL10, HTATIP2, BDNF, SLC7A11, MAOB, MRPL41, PIK3AP1, LYSET, SQSTM1, PIEZO1, MAT1A, SLC4A2, LAMTOR5, COQ9, NDFIP2, LOX, HIRA, ARHGAP8, NDUFS7, CENPW, FAM131A, CNTN3, GGT7, CLEC2B, MTFR1L, GM2A, MTA3, PDE3B, UPP1, SCARB1, MORF4L2, BRF1, ATP5F1D, SSR1, FAHD2A, ADGRG1, TLCD4, PDSS1, HM13, MSC, SLC35E4, PEMT, SYS1, SLC33A2, ARFGAP1, ESYT2, SH2D3A, ABCD3, SORD, EME2, SEMA4D, GRAMD1B, MBNL1, SIRPA, NANP, MIX23, TSPAN5, F12, ATP1B1, POLR1C, FOXF1, SAMM50, SLC43A3, TRAK2, TMEM33, MT-ND6, FAF2, SOD2, ATP5PO, NAMPT, PRCD, MPZL1, SLC47A1, EPHX4, S100A6, CACHD1, RNF19A, TMEM107, EIF3B, TIMM8A, PCNX4, MKKS, SPAG16, SNCB, PLD3, DPAGT1, STRIP2, CDCP1, ABCB1, PIGO, TEX264, SOCS1, P3H2, SMOC1, ATP5PD, OLFM3, RPS6KA2, ALG3, CTNS, ATP1B3, SERTAD2, FGF7, LNPEP, SLC4A4, PORCN, OSR2, ZDHHC13, SLC51B, NDUFAF4, HYAL1, SLC41A2, TXNDC15, MGST3, MYADM, SLC25A11, COA6, SLC18B1, NRG1, MPG, HILPDA, SMG1, RELN, HINT3, MYDGF, PROK1, CD99L2, PIGU, BCCIP, TMEM250, WIPI1, TRPM7, HDDC3, PSG7, NDNF, NOC2L, UQCRB, FAM53B, PCOLCE2, SHOC1, FAHD1, A2M, SQOR, SLC28A3, TMEM185B, TOMM40L, BTAF1, SLC6A8, NDUFA3, B4GALT7, LCP1, MICOS10, EFHC1, MTRF1L, MFSD1, SLC6A12, BLOC1S3, EGLN1, NUCB1, HLF, ADM, RNASET2, EXD2, ZP1, B3GNT5, SLC33A1, TMEM45A, TMEM9, ZCCHC24, COL8A1, TXNL4A, CLCC1, CNNM4, FAF1, TIMM44, RAB32, ADCY6, CYRIA, PIM3, TMEM165, TRPV2, KDELR3, DNASE1L3, MLLT10, B3GNT2, TMX2, S100A10, PER3, PATL1, GPR137B, TRIM63, TMEM74B, SLC44A3, CTAG2, TMEM115, MGST1, ITPK1, GCLC, CTSB, BHLHE40, SFXN1, SLC25A4, ELP5, SERPINE1, MTFP1, ADGRF4, SLIT3, ELOVL7, ZNF493, SLC39A13, SLC38A10, COX5B, UGT1A6, SYTL2, P4HTM, BAG1, SEC16B, ALG1, SFXN4, PCSK6, UQCRC2, APBB3, POLR1H, CYB5A, ATP6V0D2, HACD1, RIOX2, DNASE2, CAMTA1, HHATL, TFPI, G6PC3, KCNE4, ATP6V1H, ZCCHC9, PEG10, SPTBN1, DAB2, ALAS1, AHNAK2, HSD3B7, SPATA19, TFPI2, PMP22, COX5A, WDR73, EVL, ZFAND6, MOK, UBAC1, AK2, SDHAF3, MRS2, PLPP3, ALG9, RNFT2, ATP6AP2, CD36, TNFSF13B, P4HA1, SLPI, NCBP2AS2, ACER3, TMEM62, GSTA4, SCGB1D2, RETSAT, SUSD1, SETD4, CPM, CHRM4, EXT1, FH, MANBA, LINS1, CD1D, HS6ST1, GK, CRTAP, LGALSL, SPRING1, TOMM22, SLC20A1, SLC30A3, MTFMT, LRFN4, GRK5, OSTF1, MREG, IGF2R, SHB, RHOT2, PLXNA4, AFF3, RPL10, SMIM3, FNBP1L, CFAP61, MRPL17, IFITM10, TBC1D7, YIF1B, SLC17A5, GPNMB, PPTC7, CDK13, CTSL, DISP1, MBP, THEM6, PSEN2, CPEB1, KISS1R, TMEM132A, EI24, GLMP, RGS20, HGF, EIF1, SLC35E1, NDUFA8, ZNF469, LYRM7, BAMBI, RNF14, RPS24, COQ3, MDFIC, ZNF672, EBP, EPS15L1, TSKU, STAMBPL1, PSENEN, GGTLC1, GPRASP3, SPSB1, FARSA, ITGA2, GRK3, ICAM2, PIGL, PLD6, RAB27A, CA2, RAB11FIP4, PGAP4, SLC16A7, RDH13, NPTX2, SULT1C2, GPR183, C1R, NDUFV3, AADAC, FMN2, HMOX2, MYO19, SLC7A5, ERP44, RGS5, SERPINB6, SPICE1, CARS2, INSIG2, UFM1, GPRC5A, SLC16A1, SLC7A1, GFM1, ALDOC, WDR35, SLC35A2, NEFL, PRADC1, S100A3, MCOLN1, ZNF81, PCGF1, ATP5MC1, SV2B, PAQR8, COL12A1, GLRA3, GNS, TRPC7, TVP23B, CNTNAP4, CD47, KCNN3, NFIX, PCSK9, RARB, TACO1, CDS1, UCK1, VEGFA, RNF175, PCID2, AKAP19, GRB14, PFKFB3, MET, SLC35B4, KGD4, ZDHHC23, DENND2D, RNASEH1, SLC35E3, RCL1, LNPK, HNRNPU, PVR, CINP, ABHD18, CNPY2, CLYBL, HBEGF, DLX2, C6orf136, KRT75, SPATS1, PCSK1, CHPT1, ANGPTL2, PSG2, SLC25A44, DMKN, FIG4, NAA40, KDM4C, IFRD1, MRPS12, RUFY2, NDUFB8, FADS1, CD276, HPCAL1, PNMA6A, CELF2, SEPHS2, TMEM132B, VLDLR, MCCC1, MGAT5, APOL2, MRPL4, SLC16A3, LAGE3, HGD, HLA-DMB, CRY1, ALDH1A2, NDUFAF5, CHCHD4, CTSC, SDC4, UQCC1, CBLB, RASGRF1, METRNL, BOLA3, SLC29A1, PLD1, SLC37A3, DGAT1, HMOX1, PCDH17, ITGB1BP1, RORC, SPATC1L, MIPEP, PDK1, MCTP1, NPR3, SMIM12, SDHD, B4GALT5, EPOR, RNF141, KLHL31, TRIO, SCLY, NDUFA10, ABCG2, LGALS8, HEXA, TSPAN12, TM6SF1, CD44, KIF26B, PDP1, SLC66A1, PPIF, KRT10, CYP39A1, PTGFR, PDCD6, PLPPR4, GULP1, DDIT3, MELTF, SYTL5, LAT, WDR19, SLC22A15, C5orf46, ALDOA, E2F5, DEXI, CYP2U1, MMP1, NDUFAF8, LMLN, ZNF230, TMEM161B, HUS1, MYL6, NDRG4, ACSS2, ATP6V0E1, STC1, PCDH7, KCTD5, SDF4, PPP1R3E, SLC52A2, FZD10, POMGNT2, MAFG, DHRS7B, SIL1, NRG2, ABHD6, SLCO4C1, MAP3K5, TMEM273, FBXO32, RHBDF1, CDK8, TIMM22, GALNT18, SELENOI, SEC22C, C17orf75, CP, IDH3A, CSMD3, EVI2B, TRIB3, KIF21A, F2RL1, PTGS1, LPCAT1, SMCR8, RBM19, KRR1, PPFIBP2, HK1, GLT8D1, LAMA1, ENO1, NCEH1, P4HA2, PTPDC1, SLC30A7, ENGASE, DPY19L1, HRK, PXDNL, CHST11, HLA-DRA, GOT1, TRAM1, RAP2A, WDR27, ADAT2, CFTR, DPP6, BCL2A1, GPR37, SLC37A4, LARP4, GYS1, CD164, GRAMD4, GCNT3, CPEB2, TSC22D3, TNFSF9, TMEFF2, PRKAG2, TREM1, AP5Z1, FAM162A, COX4I1, PLA2G12A, CHCHD10, GNAI1, MIEF1, SGPP1, DUSP3, MEGF8, EDEM2, UGGT2, SLC39A8, OSMR, INSYN2B, ABCA13, ITGBL1, IMMP1L, PRKCH, GPI, DEPP1, SPIRE1, IGF1R, CD163L1, BHLHE41, LOXL4, ZDHHC6, DRAM2, SLC67A1, OSGIN2, TGFBR3, SOCS3, PGP, CDC26, SYNJ2, STK4, TRAK1, SETDB2, HSPA2, CARD19, PACC1, CHCHD7, GPAT4, RNF13, MTO1, DYNC2I1, SLC25A39, ACOT11, EPHA5, MCF2L, STEAP2, CYP20A1, CA13, FNIP2, ABCB6, ASL, DNPH1, CLN6, ULK4, STX4, YIPF3, SPINK13, RUNDC1, OCLN, MCOLN3, BNIP3, RACK1, CCR1, VWDE, GOLGA4, SPINK1, ENTPD4, ANKRD36B, PTPRR, TIMP3, RNF43, TCERG1L, NCR3LG1, RALGDS, NABP1, MUC13, MYO15B, GLP1R, ATP7A, SDC1, IL1RAP, GDPD1, CERK, DHX35, TMED4, GSDMC, PEPD, FAM13A, CLCN4, GUCY2C, SH3TC1, REX1BD, PIGH, LAMA4, CLCN3, ULK3, ENPP5, IVNS1ABP, CHMP2B, TPCN1, NSUN5, TMEM38B, PDZD8, IL7R, ATP13A3, TPCN2, SFRP1, STX7, PLP1, ARL8B, KIF9, NR0B2, RAB20, TLE6, TMEM116, BUD23, PIP4P1, G0S2, YTHDF1, TMEM9B, ENPP4, FITM2, ZNF337, HHIP, DHCR7, ATP6V0E2, CSPP1, TIGD2, PAPSS2, TMEM68, ENTPD5, CNPPD1, CASP4, RND3, ASCC3, PRKAR2B, SLC15A4, MRPL15, NDUFB3, NR4A1, CSGALNACT1, TMEM208, EMC3, CCDC28B, VPS18, PSEN1, FAM167A, C1GALT1, C17orf58, DKK1, FABP4, OGDH, SIAE, LIMA1, EPRS1, TOR3A, CALR, C1orf56, NDUFC1, ACO2, SLC10A3, PLA2G7, SNCA, CXADR, ADCY8, ATP1A1, WDSUB1, AVPI1, C2, CHML, PNN, MGAT1, CACNA1E, EXOC3, ATP2B4, FNTB, BCAR3, TMEM120B, ARX, JRK, ATP5F1C, MLPH, TRIM37, KAZN, HCCS, NSMCE2, LIF, STEAP3, CERT1, PNPLA3, TIMM21, SIRT7, SYNGR3, TENT5A, RAB38, PDCD5, ETFDH, TRAPPC6A, ST3GAL6, ERAP1, RBPMS2, NDRG1, KIFC2, IL1R2, AKAP1, PAXBP1, HLA-DMA, PPP1R3C, CCN4, FASTKD1, SLC26A7, MARS2, IFT27, SPAG4, RABAC1, UQCC5, TRPA1, EGR2, LMF1, DSG2, UBE2QL1, PTDSS2, SLC31A1, DAP3, MFSD8, TSPAN10, NMRK2, ARV1, SERPINB4, CLPTM1, SLC35F6, GRPEL1, KIFC3, OXNAD1, PPARGC1A, HSD11B1, HAGHL, POPDC2, COL4A2, ITLN1, NT5E, WFDC3, PGAP6, RTN4IP1, CCND1, AP5M1, CLDN12, PROCR, SLC35A1, CACNG4, F11R, OSTM1, SNRPA1, PTGES, MRPS25, ATP6V0A2, PKD1L2, ZNF503, NLRP11, ADSS1, TRNP1, HERPUD2, PFKFB2, ANKRD30B, TMEM138, TMEM231, GEMIN4, SCD, SUCLG1, CCL26, LRPPRC, SLC9A8, NUDT4, FMOD, ZFP62, NOL4L, GALNS, SLC39A7, LSR, UCHL5, FAM81A, CEND1, TMEM144, ATP5MJ, TXN, ASAH1, TCN2, SLC23A2, UNK, ENDOG, MATN3, MOAP1, CYB561, PTX3, NDUFS6, MUL1, DNAJC1, CS, LIMCH1, RTN4R, PSG6, KIF16B, SLC6A6, TMEM129, NOL3, CYSTM1, UBL4A, MTTP, IGFBP3, PKIB, ASAP3, CEP152, PWWP2B, FAT4, SDC2, CKMT2, INSIG1, PDE4DIP, CYB561A3, DNAJC11, CTSD, TNFRSF14, ZNF721, CALU, SLC26A6, B4GALT4, SLC19A2, ABCG1, TANGO2, ENO2, PPID, MYO16, KCNK1, PPFIA4, DHRS7, HSCB, TMEM67, HSPA1B, HINT1, HOGA1, MTMR10, ZNF84, NAPA, GPR157, LRRFIP1, ATAD1, CA12, SLC35B2, PGK1, SLC61A1, USP32, AIM2, SUPV3L1, RSBN1, SNX8, TIMM8B, LRRC58, DESI1, COL11A1, TMEM242, EVA1A, AP1S2, ABCB5, MICA, RIMKLB, SPAG17, DLAT, IRS2, FBLN2, PXDC1, VNN1, CRYBG3, KIAA1671, ORC6, ERO1A, CHST4, AFG3L2, PISD, SNTB1, HOMER1, GRM1, MICAL3, VPS26C, CA9, KCNAB2, FYRD1, CD69, WTAP, ECI1, IGFN1, CDS2, CEPT1, COX6B1, SLC25A19, SLC2A3, CYCS, ELOVL5, RPP25, TFE3, HMBS, CD9, CYP17A1, RITA1, PERP, SCAF4, NSMCE3, AGTRAP, AK4, CTSV, SDHB, MZT2B, NEU1, CRYAB, CYTH1, TMEM39A, LSM6, CIBAR1, RCBTB1, SUV39H1, RORA, ST6GALNAC5, NPC1, NME7, SLC12A2, TRMU, MFSD2A, SOAT1, CSTF3, PIM1, SEL1L, DHDDS, FEM1B, TUBE1, SERPINE2, TKT, TGDS, LY96, MAN1A1, HLA-DRB1, FCRLB, WNT9A, ULBP2, SIRT5, NOAZFP, SNAPC1, TMEM259, ACSL4, WNT5A, TMEM41A, LEPROT, UQCC6, ATP6V0C, CCRL2, PFKP, TLCD3A, DIPK2A, SIRAL2, TMC7, GIPR, MSI2, RNF145, MOSPD1, PANX1, TMEM70, DCXR, PFKFB4, TBC1D25, VWCE, AGA, PPEF1, MAX, RTL8A, SDSL, PKP2, ITPR2, ELOVL4, SPNS1, MLST8, CERS6, PDLIM5, CEBPB, SGMS1, BOLA2, BAK1, ISCA1, LEP, KALRN, IGF2BP2, RRBP1, ANK2, ANO10, SPP1, ST3GAL5, EPAS1, RGS3, VPS13C, FLNB, GFM2, GOSR2, HLA-DPA1, SPTSSA, CLIP4, AOX1, HNF4G, COX7C, GPR3, PHB1, FST, LRP8, NR6A1, MRPS17, CD55, ANKRD37, DOK3, PGF, C7orf57, INHBE, DNAH7, STARD10, NAGPA, MFSD11, NCLN, MGST2, PLEKHH1, STYXL1, ASPH, PTPRM, DNAJC10, DEFB1, CLN8, TIMM13, IER3, LMBRD1, ZNF248, NUDT9, MOGS, NUDT6, ISCA2, ABR, TIMM9, ABCA5, SLC2A1, WRAP73, GREB1, FAM124A, CYP4F22, ADARB1, LPIN1, RIPK2, MIMS1, RAET1E, SLC39A1, GCNT2, CAST, CFAP36, CARNMT1, IHH, GREM2, DNAAF5, SLC25A40, ATP6V0A1, BMPER, ST3GAL1, GPRC5B, PCBD1, POR, JMJD6, ABCB9, EDNRA, MSANTD3, ESCO1, GPAT3, C3orf18, PIGB, PGCKA1, SLC39A14, MKLN1, BRI3, ATF3, PEX3, COQ10A, KLF7, TAF9B, RNF128, MESD, PSG5, TSPAN8, FNBP4, MEGF6, BDH1, PSG4, RBM28, HNRNPA1, MAPKAPK3, PAQR5, PTPRF, MORN4, TUBB4A, TCTN2, PPP1R16A, FLCN, TMEM127, MRPS16, SLC1A1, PARM1, SLC35G2, CHRM3, F3, CH25H, MRPL21, GDE1, YIPF2, OXR1, SYNM, MINDY1, IL1B, ARLN, CD46, DUS3L, PLAAT3, BCL2L2, COMTD1, KCNJ4, GON7, EBPL, SLC6A15, PRCP, AGPAT3, HSPD1, IL13RA1, CDH10, MAFF, KCNH5, NTSR2, OSGIN1, CLN3, ST7L, STX3, CCNA1, BCAT2, RNASE4, BOC, SLC7A7, PCSK1N, FZD8, CHKA, LONP1, NXF3, RFT1, NBEA, BRICD5, RIOK3, GCGR, LRPAP1, CD59, SV2A, KCNG3, MTLN, PPL, LRRC8C, TIMM17A, TYR, GLA, COMMD3, HSPB8, BPNT2, PLGRKT, DSP, DPCD, ARSK, ABCC1, SHMT2, ARL13B, MYSM1, RETREG1, SYT13, CCDC43, BTBD6, HSPA12A, MASP1, SLC46A3, TLK1, BAIAP2, VTN, CRTC2, EZR, SRD5A3, TOMM40, DUSP23, DNASE1L1, TMEM147, TULP4, PCK2, PKM, NR4A3, ANKRD9, PHF7, SLC38A7, KRT6B, COX7B, SEL1L3, ARHGEF28, LARS2
